Source: Rummagene, which extracts columns of genes from supplementary tables. Genes are given as human symbols even where the study used another organism, and not in the table's order.

Genes (318): CD209 FXYD2 HPR CST7 RAC1 HERC1 CTSC GNPTG GP6 CD160 VTN MZB1 CLEC5A SCN4A KRT83 IGLL1 FSTL3 TNC ECHS1 EIF4H SLC28A1 TUBA4A FCAMR PIANP CD46 CRISP3 ADGRE5 LDLR KRT6C CTSB ALDH7A1 CD177 C2 KRT10 KIRREL1 TF AOC1 TGFBR3 COL3A1 SPINK1 F11 IL1RN EFEMP1 MIA2 KRT3 VWF ANXA11 SLC26A4 IL18BP TNFRSF11A SMPD1 FCER2 ACTC1 LFNG RAB33B KRT9 OPCML MST1 LGALS9 EPCAM ATRN PPP1CB ADD3 COL5A2 PADI4 CD40 PON1 MASP2 SLPI LTF PSME1 HBB PSAP CFI SIRPA COMP LTBP1 GP2 MMP9 FCER1A FCN2 FRK PROC PIP CD276 MAN1B1 PER2 CD200 PFKM XPNPEP3 CADM1 LRP1 KRT2 CX3CL1 SELP UGP2 ASL DEFA3 BIN1 CLTC C4B KNG1 BSG VWA1 JAM3 WDR1 PXDN MME PRSS1 CDH11 SERPINA1 APOC2 EMC10 IMPA1 CD83 LAMB1 PCDH19 TNXB GLUL CD300E ITGA7 LHB LAMA4 GNAI3 SLC5A2 KRT14 DPYS ELANE MACF1 HAMP DDC PLAU VNN1 HLA-B F8 RPS6 GBP6 KRT1 FAT2 POMC ATP6V1E1 DMBT1 KRT18 COL6A2 COCH C8B FBP1 KRT13 TACSTD2 RTN4R EGFR TMED1 FLNA PNPLA6 MIF KIR2DL3 HRG LMNB2 LINGO1 NOTCH3 KLKB1 CHMP1A THBS1 GNAQ IL6R MGP AQP2 C4A WFDC2 FLG2 CD74 CEL BST2 CFB CSF1 PRG4 ACTN2 ORM1 UQCC3 LITAF SPP1 CA12 UPB1 MUC1 ENPP2 ALAD DEFB1 NPEPPS FBLN1 TMEM106B PSPH FLG CST1 AGT OTUB1 HSPG2 IFNAR2 DMP1 FCMR APOE KIR2DL1 LRRC19 SERPINB4 MSLN HEXA RAB10 RDX SLC6A19 CD300C IL2RA IGFBP7 IGF2 PDCD6IP TGFBR2 H2BC12 GNAS CDSN ACTB PAEP NOTCH2 MGST2 DCN SOD1 PSMA1 SMO TWF1 CA4 IL1R2 CD7 CFHR1 EYS RNASE7 MTHFD1 TNFRSF1A PLCD1 CEP290 THBD CD226 FSHB FOLR1 ARSA MICA ENG DBNL KRT6A CXCL12 FRMD4A KRT4 C1QTNF5 KRT5 ROR2 GNA11 UCHL1 SSC5D CHI3L1 COL4A1 DEFA4 KRT16 ARHGDIA MT-CO2 YES1 ATP6V1B2 TUBB SERPINB7 C1QBP HMOX1 MANBA MYOC REG1B LOX PVR KRT6B EDN3 C1R SECTM1 POF1B GPNMB SLC27A4 OPRK1 CPVL SHISA6 SDCBP ACTG1 MUC5B TCN2 CA2 TICAM2 BANK1 GGT1 TGFBR1 HACD1 RPL13 ROR1 CORO1A CD59 SLC6A1 C6 KRT8 FN1 CD300LF COL7A1 AKR1D1 TPI1 BTLA TGM3 GPI LTBP4 FCGR3B IL7R CNTN2 HNMT C3 NCKAP1L HGD C5 C1S MYH14 SERPINB3
Column: Table_4.xlsx-T1-Unnamed_3
Caption: COVID-19 (1) cohort which can be constructed for future clinical use was listed in **Supplementary Table 4**  Click here for additional data file

Genes (157): IL10RB CAPG FCN2 TGFBR2 GNB2 COL1A2 ITIH4 B4GALT1 IDH2 CAPZB PRKCSH GP6 OXSR1 CD209 WFDC2 CCT8 UBC ARPC5L CHODL RNASE4 LTBP4 PRSS21 ATRN SHMT1 AKR7A2 MPST PLIN3 CA1 LAIR2 NUCB2 IDH1 IQGAP1 PSMA5 CTSV NCAM1 TPT1 NECTIN2 S100A4 ZNF185 IST1 CD248 MDH1 CAT H2BC9 PRDX6 GP2 ATP6V1G1 FGG CKB SLITRK1 CAPZA1 SERPINB12 GC PDIA6 FMOD DDC FLNA PPP2R1A CEACAM1 GOT1 CNN3 KNG1 CDA GSTP1 EHD4 PRDX5 CNDP1 MYH14 CANX RPL30 ST6GAL1 COL4A5 RAB2A ALDH1L1 ARPC2 COL11A2 EEF1A1 RACK1 DEFA1 PDGFRB DKK3 CADM1 PCBD1 RAB7A ADGRG6 CRYGD WDR1 LDHB PTPRS EVPL BHMT FKBP4 HPN SDF4 ASAH1 ANGPTL6 GBA1 SLC12A3 ARPC4 HSPG2 GPT CLCA4 BTN2A1 RAP1A VTCN1 PGK1 KLK2 SCNN1G EEF1B2 ALDH1A1 IL1RAP ABI3BP GRHPR MGAM ROR1 PDLIM5 CTRL MDH2 HPD GSS SLC39A14 FTH1 RPS4X CALM2 RTN4R ITM2B GPC1 CDH16 PLA2G15 HSP90AA1 SFRP1 ATP1B1 ITIH1 YWHAB CDH11 PPT2 RPLP2 EFHD2 YWHAQ CNTFR KLK6 CBR1 RARRES1 PSMA7 ATP5F1B CD58 MSMB CFL1 ERP44 TIMP2 UCHL3 ICAM2 MVP GALNT18 APLP1 MVB12A TGM1
Column: Table_4.xlsx-T1-Unnamed_7
Caption: COVID-19 (1) cohort which can be constructed for future clinical use was listed in **Supplementary Table 4**  Click here for additional data file

Paper: PMC9585259
